Paper: PMC12067993 (part 3 of 3)
Gene lists read by software from the paper's tables and supplementary files (Rummagene). Names were converted to human gene symbols, whatever the organism studied; row order is not kept.

Column: Table1.xlsx-6_MA-related_Targets-Unnamed_7
Genes (75): AADAC AKR1B10 ALKAL2 AMIGO2 AMY1A AMY1B AMY1C AMY2A AMY2B AOC1 APELA ARG2 BBOX1 C2CD4A C7 CKAP2 CLGN COLEC11 CTH CXCL10 CXCL11 DAPL1 DLK1 DLX5 DLX6 DNER DOK5 EFHD1 EGFL6 ERVMER34-1 EYA2 FAM3B FOXL2 FREM2 GDA HORMAD1 HSPA2 IGLL5 KLK5 KLK7 KRT14 LAMP3 LEFTY1 LRATD1 LYPD6B MEIS1 MUC16 NLGN4X NTN4 PCP4 PEG3 PHACTR3 PITX2 PKHD1L1 PLA1A PLPP4 PNOC PROM1 PTHLH RDH10 RSPO3 RXFP1 S100A14 S100A2 S100P SFRP2 SFTA2 STAR TBX15 TGM7 THSD7A TOX3 VNN1 WT1 ZBED2

Column: Table1.xlsx-6_MA-related_Targets-Unnamed_8
Genes (21): ADM APOC1 CCN1 CHURC1 CXCL10 DDIT4 DUSP1 FOS FOSB HBB HLA-DMA HLA-DMB HLA-DPA1 HLA-DRA LTB MMP9 MT1F MT1G MX1 TAP1 TMEM158

Column: Table1.xlsx-8_Intersection_targets-MA-related_targets_MA-related_targets_from_five_databases_and_DGEs_from_GEO_databases
Genes (1343): AADAC AANAT ABCB1 ABCB11 ABCC2 ABL1 ACAP1 ACE ACER1 ACKR1 ACOT12 ACP2 ACSBG1 ACSM2B ACTA1 ACTA2 ACTC1 ACTG2 ACTL8 ACTN3 ADA ADAM12 ADAM2 ADAM9 ADAMTS14 ADAMTS20 ADAMTS4 ADAP2 ADCY5 ADGRA1 ADGRD1 ADGRE1 ADGRE2 ADGRE3 ADGRF5 ADGRL4 ADM ADM5 AFP AGO2 AIF1 AIFM3 AIM2 AKAP9 AKR1B10 AKR1C1 AKR1C2 AKR1C4 AKR1D1 AKT1 AKT2 ALB ALDH1A2 ALK ALKAL2 ALOX5AP AMIGO2 AMY1A AMY1B AMY1C AMY2A AMY2B AMZ1 ANGPT2 ANO4 ANXA1 ANXA2 ANXA8 ANXA8L1 AOAH AOC1 AP2S1 APBB1 APBB1IP APC APELA APOA4 APOC1 APOC2 APOC4 APOE APOLD1 AR ARAF ARG2 ARHGAP9 ARHGDIG ARID1A ARID2 ARL5B ARL5C ARTN ASB5 ASCL3 ASIP ASPH ATG7 ATM ATP1A2 ATP1B2 ATP6V0A1 ATP6V0A2 ATRX AURKA AXIN1 AXIN2 AZU1 B2M B3GALT2 B9D1 BACH1 BANF2 BAP1 BARD1 BARX1 BAX BBOX1 BCHE BCL10 BCL2 BCL2L1 BCL3 BCL6 BDKRB1 BIN2 BIRC5 BLOC1S6 BMPR1A BNC1 BNIP1 BPIFA3 BPIFB6 BRAF BRCA1 BRCA2 BTN1A1 BUB1B C14orf39 C17orf67 C1QC C1QTNF9 C1QTNF9B C1orf105 C20orf141 C2CD4A C2CD4B C3AR1 C7 C8orf34 C9orf57 CABCOCO1 CACNA1A CACNA1C CACNA1D CACNA1F CACNA1H CACNA1S CACNA2D1 CACNB1 CACNB2 CACNB3 CACNB4 CACNG1 CADM3 CALB2 CALCA CALCRL CALML6 CAMTA1 CAPN2 CAPZA3 CASP1 CASP10 CASP3 CASP8 CATSPER1 CAV2 CBL CCBE1 CCDC144A CCDC196 CCDC80 CCDC83 CCDC85A CCIN CCL2 CCL25 CCN1 CCND1 CCNE1 CCR1 CCR3 CCR5 CCR6 CD14 CD180 CD1D CD2 CD209 CD274 CD300A CD33 CD34 CD36 CD37 CD38 CD3E CD3G CD4 CD44 CD48 CD68 CD84 CD9 CDH1 CDH2 CDH5 CDK2 CDK4 CDK6 CDKN1A CDKN1B CDKN2A CDKN2B CDKN3 CDON CDRT15 CDY1 CDY1B CDY2A CDY2B CEACAM19 CEACAM3 CEACAM5 CFAP45 CGREF1 CHAC1 CHAD CHD5 CHEK2 CHGA CHIC1 CHIC2 CHRFAM7A CHRNA1 CHRNE CHST13 CHUK CHURC1 CIDEB CIMAP2 CIROZ CKAP2 CKMT2 CLCA4 CLCF1 CLCN7 CLDN20 CLDN4 CLDN5 CLEC10A CLEC12A CLEC12B CLEC14A CLEC4A CLEC7A CLGN CLN3 CLPB CLSTN2 CMKLR1 CNBD1 CNTD1 CNTNAP3 COG4 COL10A1 COL11A1 COL15A1 COL1A1 COL2A1 COL4A1 COL5A3 COL6A3 COL9A2 COLEC11 COX7A1 COXFA4L2 CPVL CPXCR1 CR1 CRB2 CRCT1 CREBBP CRISP1 CRISPLD1 CRMP1 CRP CRYBB2 CSF1 CSF1R CSF2 CSF2RA CSF3 CSPG4 CST2 CSTA CTH CTLA4 CTNNA1 CTNNB1 CTSA CTSC CTSL CXCL10 CXCL11 CXCL12 CXCL8 CXCR4 CYB5R4 CYP11B1 CYP11B2 CYP26C1 CYP2A13 CYP2B6 CYP2C8 CYP2S1 CYP39A1 CYP3A4 CYP7A1 CYTH4 CYTIP DAPL1 DDIT4 DDX53 DEFB107A DEFB107B DENND2C DES DGAT2 DHCR24 DHFR DHRS3 DICER1 DIS3L2 DLK1 DLL4 DLX5 DLX6 DMBT1 DMRT1 DMRTC2 DMXL2 DNAAF6 DNAH11 DNAH14 DNAH8 DNAH9 DNAJB8 DNER DNMT1 DNMT3A DOC2B DOCK11 DOCK2 DOCK8 DOK2 DOK3 DOK5 DPPA5 DPYD DPYS DPYSL2 DPYSL3 DPYSL4 DPYSL5 DRC5 DRC9 DRD5 DSC3 DSG3 DSP DUSP1 DUX1 DUX3 DUX5 DYDC1 DYRK1B EBF1 EBF2 EBF3 EBLN2 ECSCR EDARADD EEA1 EEIG2 EFHD1 EGF EGFL6 EGFR EMB EMCN EMP3 ENO2 ENPEP ENPP6 ENTPD3 EP300 EPCAM EPHB4 EPO ERBB2 ERBB3 ERBB4 ERCC2 ERCC4 ERCC5 ERCC6 ERMN ERVMER34-1 ESAM ESM1 ESR1 ESR2 ETS1 ETV6 EVI2A EVI2B EWSR1 EYA1 EYA2 EZH2 F2 F2RL1 F3 F5 FABP4 FAM162B FAM163A FAM170A FAM221B FAM228A FAM229A FAM241A FAM3B FAM47C FANCA FANCC FANCD2 FANCG FANCI FAS FASLG FAU FBXW7 FCGR1A FCGR2A FCGR2B FCGR2C FCGR3A FCGR3B FCN1 FCN3 FCRLB FDCSP FFAR2 FFAR4 FGD3 FGF2 FGF23 FGFR1 FGFR2 FGFR3 FGFR4 FH FILIP1 FLRT3 FLT1 FLT3 FLT4 FMO2 FN1 FOS FOSB FOXC2 FOXD2 FOXL2 FOXM1 FOXO1 FOXP1 FOXP3 FOXS1 FPR1 FPR3 FREM2 FRRS1 FSD2 FSIP2 FUS FXYD5 FYB1 FZD6 G6PD GABRG2 GAL3ST2 GAL3ST3 GALNT14 GALNT9 GARIN2 GAS7 GATA1 GATA5 GBA1 GBGT1 GCA GCGR GCKR GCM1 GCNA GCSAML GDA GFI1B GFRA4 GIMAP2 GIMAP7 GJA10 GLI4 GLYCTK GNA11 GNAI3 GNAQ GNAS GNG2 GNRH1 GOSR2 GPA33 GPBAR1 GPC3 GPR101 GPR141 GPR148 GPR34 GPR52 GPR85 GPRC5D GPRIN3 GPSM3 GPT GPX1 GPX2 GPX3 GPX4 GSG1 GSTO1 GUCY2F GUSB GZMA GZMH GZMM H1-8 H2AC18 H3-3A H3C1 H3C3 HAPLN3 HAVCR2 HBA1 HBA2 HBB HEPACAM2 HES4 HFE HGF HIF1A HK3 HLA-DMA HLA-DMB HLA-DPA1 HLA-DRA HLA-DRB1 HMGB1 HMMR HNF1A HNF1B HORMAD1 HOXA1 HOXA2 HOXA3 HOXA4 HOXA5 HOXA7 HOXA9 HOXC5 HOXD10 HRAS HRG HS3ST4 HS3ST6 HSD17B11 HSD17B2 HSD17B6 HSP90AA1 HSPA1L HSPA2 HTR2C HYAL4 ICAM1 IDH1 IDH2 IFI27L2 IFI30 IFNA1 IFNA2 IFNG IGF1 IGF1R IGF2 IGF2R IGFBP6 IGH IGLL5 IGSF6 IL10 IL11 IL1B IL1RN IL2 IL23A IL2RA IL3RA IL4 IL4I1 IL6 IL7R INPP5D IRAG1 IRAG2 IRAK1 IRAK3 ISL1 ITGA7 ITGA8 ITGAM ITGB1 ITGB2 ITIH3 ITPKC IZUMO1 JAK2 JAML JMJD7 JMJD7-PLA2G4B JUN KCNAB2 KCNH1 KCNH5 KCNH8 KCNK1 KCNQ1 KCNV2 KDR KEAP1 KIF21B KIR2DL3 KIT KITLG KLF6 KLK5 KLK7 KLKB1 KMT2A KMT2D KNCN KNDC1 KRAS KRT13 KRT14 KRT19 KRT20 KRT5 KRT7 KRT86 KRTAP1-5 KRTAP4-6 KYNU L1CAM L3MBTL1 LAIR1 LAMA2 LAMP3 LAMP5 LARS2 LAT2 LATS1 LATS2 LBR LBX1 LCE2B LDHAL6B LDHD LEFTY1 LEFTY2 LGALS3 LGALS4 LGI1 LHFPL1 LHFPL2 LHFPL3 LHFPL5 LHFPL6 LHX3 LHX8 LIF LILRA2 LILRA5 LILRA6 LILRB1 LILRB2 LILRB3 LIPA LMO2 LMOD1 LMOD2 LNP1 LOC100507221 LOXL3 LPA LRATD1 LRRC25 LRRC3 LRRC36 LRRC56 LRRC73 LRRN4 LRTM1 LSMEM2 LSP1 LST1 LTB LVRN LY9 LYL1 LYPD6B LYZ LZTR1 MAEL MAGEA3 MAGEA6 MAK MAP2 MAP2K1 MAP2K2 MAPK1 MAPK3 MARCO MAS1 MBTPS2 MC1R MCAM MCOLN1 MCTS1 MDFIC MDM2 MECOM MEFV MEIS1 MEN1 MEP1B MET MFHAS1 MFN1 MFN2 MFSD1 MGAM MGMT MIA2 MILR1 MITF MKI67 MKRN3 MLANA MLH1 MMD MMP1 MMP13 MMP14 MMP17 MMP2 MMP20 MMP24 MMP9 MNDA MOGAT1 MPEG1 MPP1 MRC1 MS4A2 MS4A4A MSH2 MSH3 MSH6 MSLN MSR1 MT-CYB MT1E MT1F MT1G MT1H MT1X MTAP MTOR MTR MUC1 MUC16 MUC2 MUC4 MUC5AC MUC6 MUTYH MX1 MYC MYCN MYD88 MYF5 MYH11 MYH7 MYH9 MYMK MYMX MYO1F MYRF NAGPA NAPA NAPG NBN NCF1 NCF2 NCKAP1L NCKAP5 NCOR2 NDST3 NEB NECTIN2 NEFL NEIL2 NELFCD NEO1 NES NEU1 NEU2 NEUROD4 NEUROG1 NF1 NF2 NFAM1 NFE2L2 NKAIN3 NKG7 NKX2-1 NKX2-3 NKX2-8 NKX6-1 NLGN4X NLRP3 NNAT NOL4 NOS1 NOS2 NOTCH1 NOTUM NOX5 NPL NPLOC4 NPM2 NPTX1 NPY1R NR1I2 NR3C1 NR3C2 NRAS NRSN1 NRTN NSD1 NT5M NTN4 NTRK1 NUP62 OLFM4 OLR1 OPA1 OR10H3 OR2B2 OR6B1 OR8B8 ORC1 ORM1 ORM2 ORMDL3 OSCAR OTOF OTULINL OVOL1 P2RX1 P2RX7 P2RY13 P2RY4 PALB2 PALMD PAPOLB PARVG PAX5 PCBP3 PCDH17 PCDH18 PCDH20 PCED1B PCNA PCOLCE2 PCP4 PDE3B PDE4DIP PDGFB PDGFRA PDGFRB PDGFRL PDPN PEG3 PGR PHACTR3 PHKG2 PHLPP1 PHYHIP PIEZO1 PIEZO2 PIGA PIK3AP1 PIK3C2A PIK3CA PIK3CG PIK3R1 PIK3R2 PIRT PITX2 PKHD1L1 PKIA PKN3 PLA1A PLA2G4A PLA2G4D PLAU PLCB2 PLN PLPP4 PLPPR1 PLPPR5 PLVAP PMM2 PMS2 PNMA2 PNOC POMZP3 POPDC2 POT1 PPARG PPDPFL PPFIA2 PPM1D PPM1E PPP1R14A PPP4R4 PRAM1 PRDX3 PRIM1 PRKCB PRKN PRLHR PRM2 PROCR PROM1 PROZ PRR20A PRR20B PRR20C PRR20D PRR20E PRR5 PRRX1 PRSS54 PSAP PSG2 PSG4 PSG6 PTCH1 PTCHD1 PTEN PTGIS PTGS2 PTH PTHLH PTN PTPN11 PTPRC PTPRCAP PTS PTX3 PXDNL PXT1 PYCARD QDPR RAB37 RAB38 RAB3A RAB8A RABEP1 RABIF RAC1 RAC2 RAD50 RAD51C RAD51D RAF1 RAMP3 RAPSN RASA1 RASA2 RASSF1 RAVER2 RB1 RBPJL RCVRN RDH10 RDH5 RECQL4 REG1B REG3G REN RENBP RET RFLNA RHBG RHCG RHOA RHOU RIMS1 RIT1 RLF RND2 RNF157 ROPN1B RPE65 RPL15 RRAS2 RSPH4A RSPO3 RTN1 RUNX1 RXFP1 RYR1 RYR3 S100A14 S100A2 S100B S100P SAMD3 SASH3 SCN10A SCN1A SCN4A SCN5A SCNN1B SCUBE1 SCUBE2 SDF2L1 SDHB SDHC SDHD SEBOX SEC23B SEC31B SELP SELPLG SEMA3G SERPINA11 SERPINA3 SERPINA5 SERPINE1 SETD2 SETMAR SF3B1 SF3B2 SFRP2 SFTA2 SH2D1A SH3GL1 SH3KBP1 SHC1 SIGLEC1 SIGLEC11 SIGLEC16 SIGLEC7 SIGLEC9 SIRPB1 SIRPG SIX4 SKP2 SLA SLA2 SLAMF8 SLAMF9 SLC12A8 SLC18A3 SLC22A15 SLC22A3 SLC24A4 SLC26A3 SLC26A4 SLC28A1 SLC28A2 SLC29A3 SLC2A1 SLC35E3 SLC37A2 SLC38A11 SLC38A3 SLC38A4 SLC39A3 SLC43A2 SLC44A4 SLC46A2 SLC47A1 SLC7A7 SLCO1A2 SLIT3 SLN SMAD4 SMARCA2 SMARCA4 SMARCB1 SMR3A SMR3B SNAP23 SNAP29 SOCS2 SOD2 SOS1 SP140 SP8 SPACA1 SPAG6 SPAM1 SPANXA1 SPANXA2 SPANXB1 SPANXC SPARCL1 SPATA16 SPATA22 SPATA31F3 SPDYA SPI1 SPIN2A SPINT1 SPO11 SPP1 SPRN SPRR2B SRC SST ST3GAL5 ST6GALNAC3 STAP1 STAR STAT1 STAT3 STAT6 STATH STK11 STMN2 STX11 STX2 STX3 STX4 STX6 SUCNR1 SV2C SYCE1 SYCE3 SYCP3 SYNE3 SYNPO2 SYP TAAR1 TAF5 TAFA4 TAP1 TAS1R2 TAS2R1 TAS2R8 TBC1D28 TBL1Y TBX15 TBX18 TCEAL2 TCEAL8 TCHH TCIM TCIRG1 TEDDM1 TEKT3 TERT TET2 TEX36 TEX44 TFAP2D TFEC TFPT TGFA TGFB1 TGFBR2 TGIF2LY TGM7 TH THBS4 THSD1 THSD7A TIE1 TIGD6 TIMD4 TIMP2 TIPE2 TKTL1 TLL1 TLR2 TLR4 TLR6 TLR8 TLX3 TM4SF18 TMEM119 TMEM121B TMEM150B TMEM156 TMEM158 TMEM255A TMEM31 TMEM52B TNF TNFRSF10B TNFRSF1A TNFRSF8 TNFSF10 TNFSF11 TNIK TOX3 TP53 TP53BP2 TPO TREM1 TRIM51 TRPC6 TSC1 TSC2 TSPAN32 TSPAN4 TSPO2 TTYH2 TUG1 TYMS TYR U2AF1 UBA52 UFD1 UGT1A1 UGT1A3 UGT1A5 UGT1A6 UGT1A8 UGT1A9 UGT3A1 UNC5D USO1 USP6 VAMP3 VAMP7 VAMP8 VAPA VAV3 VCPIP1 VDR VEGFA VEGFC VENTX VHL VIM VIP VIPR1 VMO1 VN1R4 VN1R5 VNN1 VPS33B VSIG10L VSIG4 VSNL1 VSTM2L VTI1B VTN VWDE VWF WDFY4 WFDC1 WFDC10B WFDC11 WFDC13 WNT9A WRAP53 WRN WT1 WWOX XCR1 XIAP XPO1 XRCC3 YAP1 YJEFN3 YRDC YY2 ZBED2 ZC3H12D ZEB1 ZEB2 ZFHX4 ZFP41 ZMAT4 ZNF157 ZNF214 ZNF385D ZNF442 ZNF491 ZNF717 ZNF763 ZNF780A ZNF780B ZSWIM2

Column: Table1.xlsx-8_Intersection_targets-Intersection_targets; Table1.xlsx-14_GA-Target_of_intersection-Unnamed_2
Genes (196): ABCB1 ABL1 ACE ADA ADAM9 ADAMTS4 ADCY5 AKR1B10 AKR1C1 AKR1C2 AKR1C4 AKT1 AKT2 ALK ALOX5AP AMY1A AR ATM AURKA BAX BCHE BCL2 BCL2L1 BDKRB1 BRAF CACNA1C CACNA1H CACNA2D1 CALCA CALCRL CAPN2 CASP1 CASP3 CASP8 CCND1 CCNE1 CCR1 CCR3 CCR5 CD38 CDK2 CDK4 CDK6 CHEK2 CHRNE CHUK CREBBP CSF1R CTNNB1 CTSA CTSL CXCR4 CYP11B1 CYP11B2 CYP3A4 DHFR DNMT1 DRD5 DUSP1 DYRK1B EGFR EP300 EPHB4 ERBB2 ERBB4 ERCC5 ESR1 ESR2 EZH2 F2 F2RL1 F3 FABP4 FGF2 FGFR1 FGFR2 FGFR3 FGFR4 FLT1 FLT3 FLT4 FPR1 G6PD GABRG2 GBA1 GCGR GPBAR1 GUSB HIF1A HLA-DRB1 HRAS HSD17B2 HSP90AA1 HTR2C ICAM1 IDH1 IGF1R IGFBP6 IL1B IL2 IL6 IRAK1 ITGB1 ITGB2 JAK2 JUN KCNQ1 KDR KIT KLK5 KLKB1 LGALS3 LGALS4 MAK MAP2 MAP2K1 MAP2K2 MAPK1 MAPK3 MC1R MDM2 MET MGAM MGMT MMP1 MMP13 MMP14 MMP2 MMP9 MPEG1 MTAP MTOR NFE2L2 NLRP3 NOS1 NOS2 NPY1R NR1I2 NR3C1 NR3C2 NRAS NTRK1 P2RX7 PCNA PDE3B PDGFRA PDGFRB PGR PHKG2 PIK3C2A PIK3CA PIK3CG PIK3R1 PLA2G4A PLAU PPARG PRKCB PRLHR PTGS2 PTPN11 PTPRC RAC1 RAF1 REN RET RHOA SCN10A SCN4A SCN5A SELP SERPINE1 SLC18A3 SLC28A2 SLC2A1 SLC47A1 SMARCA2 SRC STAT1 STAT3 STAT6 TAAR1 TERT TGFB1 TGFBR2 TH TLR4 TLR8 TNF TRPC6 TYMS TYR VDR VEGFA VHL XIAP XPO1

Column: Table1.xlsx-13_Gene_screen-Hub-genes_screen
Genes (195): ABCB1 ABL1 ACE ADA ADAM9 ADAMTS4 ADCY5 AKR1B10 AKR1C1 AKR1C2 AKR1C4 AKT1 AKT2 ALK ALOX5AP AMY1A AR ATM AURKA BAX BCHE BCL2 BCL2L1 BDKRB1 BRAF CACNA1C CACNA1H CACNA2D1 CALCA CALCRL CAPN2 CASP1 CASP3 CASP8 CCND1 CCNE1 CCR1 CCR3 CCR5 CD38 CDK2 CDK4 CDK6 CHEK2 CHRNE CHUK COL18A1 CREBBP CSF1R CTNNB1 CTSA CTSL CXCR4 CYP11B1 CYP11B2 CYP27B1 CYP3A4 DHFR DNMT1 DRD5 DUSP1 DYRK1B EGFR EP300 EPHB4 ERBB2 ERBB4 ERCC5 ESR1 ESR2 EZH2 F2 F2RL1 F3 FABP4 FGF2 FGFR1 FGFR2 FGFR3 FGFR4 FLT1 FLT3 FLT4 FPR1 G6PD GABRG2 GBA1 GCGR GPBAR1 GUSB HIF1A HLA-DRB1 HRAS HSD17B2 HSP90AA1 HTR2C ICAM1 IDH1 IGF1R IGFBP6 IL1B IL2 IL6 IRAK1 ITGB1 ITGB2 JAK2 JUN KCNQ1 KDR KIT KLK5 KLKB1 LGALS3 LGALS4 MAK MAP2 MAP2K1 MAP2K2 MAPK1 MAPK3 MC1R MDM2 MET MGAM MGMT MMP1 MMP13 MMP14 MMP2 MMP9 MPEG1 MTAP MTOR NFE2L2 NLRP3 NOS1 NOS2 NPY1R NR1I2 NR3C1 NR3C2 NRAS NTRK1 P2RX7 PCNA PDE3B PDGFRA PDGFRB PGR PIK3C2A PIK3CA PIK3CG PIK3R1 PLA2G4A PLAU PPARG PRKCB PRLHR PTGS2 PTPN11 PTPRC RAC1 RAF1 REN RET RHOA SCN10A SCN4A SCN5A SELP SERPINE1 SLC18A3 SLC28A2 SLC2A1 SLC47A1 SMARCA2 SRC STAT1 STAT3 STAT6 TAAR1 TERT TGFB1 TGFBR2 TH TLR4 TLR8 TNF TRPC6 TYMS TYR VHL XIAP XPO1

Column: Table1.xlsx-14_GA-Target_of_intersection-Target_of_intersection_of_Glycyrrhetinic_acid
Genes (92): ACP1 ADORA3 AKR1B10 AKR1C1 AKR1C2 ALOX5 ALOX5AP AR BACE1 BCHE CD81 CDC25A CDC25B CES1 CES2 CYP17A1 CYP19A1 CYP51A1 EPHA2 ESR1 ESR2 FAAH FABP1 FABP3 FABP4 FABP5 FDFT1 FFAR1 FNTA FNTB G6PD GLUL GPBAR1 HAO1 HMGCR HSD11B1 HSD11B2 HSD17B2 HSD17B3 IDO1 IL6 LTB4R MAPK3 MDM2 MMP1 MMP2 MMP3 NOS2 NPC1L1 NR1H3 NR1I2 NR1I3 NR3C1 NR3C2 PDE4D PGR PLA2G1B POLB PPARA PPARD PPARG PREP PRKCH PTGDR2 PTGER1 PTGER2 PTGER4 PTGES PTGS1 PTGS2 PTPN1 PTPN11 PTPN2 PTPN6 PTPRF RORA RORC SAE1 SCD SERPINA6 SHBG SIGMAR1 SLC10A2 SLC6A3 SLC6A4 SRD5A1 SRD5A2 TERT TNF TOP1 TOP2A UBA2

Column: Table1.xlsx-14_GA-Target_of_intersection-Unnamed_4; Table1.xlsx-17_GA-Hub_genes_prediction-node_name
Genes (27): AKR1B10 AKR1C1 AKR1C2 ALOX5AP AR BCHE ESR1 ESR2 FABP4 G6PD GPBAR1 HSD17B2 IL6 MAPK3 MDM2 MMP1 MMP2 NOS2 NR1I2 NR3C1 NR3C2 PGR PPARG PTGS2 PTPN11 TERT TNF

Column: Table1.xlsx-17_GA-Hub_genes_prediction-Core_Targets
Genes (8): AR ESR1 IL6 MAPK3 MDM2 PGR PTGS2 TNF
